Gene lists read by software from the paper's tables and supplementary files (Rummagene). Names were converted to human gene symbols, whatever the organism studied; row order is not kept.

Genes (130): KDM5C, HBS1L, MAP7, FABP7, MON2, PRPSAP2, CASP7, NIBAN1, DOCK1, MMP2, TXNDC9, LRRFIP2, F3, PRKG1, TXLNA, BKGD, ABR, ARHGEF1, COMMD6, GIGYF2, EIF4G1, ATG4B, STAT3, SEC23A, EIF2B2, CNDP2, LRRC40, AKAP9, WASHC4, MEX3A, ZC3H7A, FLII, DNAJC19, CREBBP, LOXL2, WASHC2A, BTF3, UEVLD, PCM1, DAB2, GEMIN5, PEF1, MAPK14, NAA25, CD2AP, EML1, SKIC3, CBR4, ACO1, CLUH, AKT1, MAP1B, NHLRC2, GUCY1B1, PGLS, EDF1, CCDC25, TRIO, SEC16A, SLK, EPHA2, MAPK9, ZEB2, CSTB, TBC1D5, ANXA6, ZC3H15, RAPH1, SPART, EIF2A, GAK, MED17, ATP6V1H, UBAP2, PPP1R21, USP10, CD44, PDXK, SPAG9, ENDOD1, DNAJC2, NCAPD2, ARHGEF2, PPP2R5D, ZFYVE9, SETD3, CLIP1, EIF3I, NMI, EFL1, AKR1B1, GNE, TXNDC16, RUFY1, HSPA14, USP24, NAA15, DENND10, DDO, RND3, CHML, NAA50, WASHC5, LRRC15, ARHGDIB, SH3BGRL, ARNT, AIP, EIF1, ARRB1, CNOT12, EIF4B, IFI35, MTAP, LIPG, ARFGEF1, FERMT1, CNOT3, PTGES3, ZC3H7B, ICAM1, SOD1, VPS26C, NEK7, DHX29, PNP, VPS35L, WDR44, PKN2, BCL10
Column: DataSheet_2.xlsx-MY1vsControl-Gene_name; Table_3.xlsx-MY1vsControl-Unnamed_2
Caption: Click here for additional data file

Genes (11): DOCK1, CREBBP, STAT3, PKN2, AKT1, NEK7, MAPK14, MAPK9, CASP7, BTF3, TP53I3
Column: Table_4.docx-0-Protein_Gene
Caption: to our quantitative proteomics analysis, thereby validating our proteomics analysis ( Figure 5 , **Table S4**)  Quantitative verification of key proteins by parallel reaction monitoring technology (PRM)  Click here for additional data file

Paper: PMC9575552
